Paper: PMC5028831
Gene lists read by software from the paper's tables and supplementary files (Rummagene). Names were converted to human gene symbols, whatever the organism studied; row order is not kept.

Column: srep33586.nxml--Gene_symbol
Caption: muscle growth and development, and 30 DEGs associated with these GO terms were obtained (**Table 3**)  Differential mRNAs associated with muscle growth and development process by GO analysisBCL9LBTG1CASQ1CASQ2CDH15CITED2CSRP3FHOD3FOXP1GPX1HEYLHLFITGA7KIAA1161LMOD2MAFFMYF6MYH6MYL2MYL6BMYLK3MYOD1MYOGNEO1OMYHCSPPP3CBRXRGSETD3STAC3XIRP1
Genes (29): BCL9L, BTG1, CASQ1, CASQ2, CDH15, CITED2, CSRP3, FHOD3, FOXP1, GPX1, HEYL, HLF, ITGA7, LMOD2, MAFF, MYF6, MYH6, MYL2, MYL6B, MYLK3, MYOD1, MYOG, MYORG, NEO1, PPP3CB, RXRG, SETD3, STAC3, XIRP1
